Source: Rummagene, which extracts columns of genes from supplementary tables. Genes are given as human symbols even where the study used another organism, and not in the table's order.

Genes (373): A4GNT ABCG4 ACAD8 ACBD3 ACE2 ADCY1 ADCY7 ADORA3 AGO1 AHCTF1 AIDA AIMP2 AKAP10 AKAP12 AKAP13 ALS2 AMT ANGPTL1 AP2M1 AP5M1 APOH APPL1 ARFIP1 ARHGAP11A ARHGAP31 ARL15 ARMH1 ATAD2 ATG13 ATP1B4 ATP6V0A2 ATP6V1G3 B3GNT4 BACH2 BCL10 BCR BEND3 BNIP2 BROX BRS3 BRWD1 BTK C18orf32 C1GALT1 CCDC59 CCDC93 CCND3 CCR5 CCR8 CCT2 CD180 CD28 CD4 CD40 CD40LG CD74 CD81 CD8B CD99 CDC7 CDK12 CDK6 CERT1 CFLAR CHM CLIP1 CLPS CLPTM1L CLSTN3 COPS4 COPS5 CREB3L2 CREB5 CRIPT CST7 CTLA4 CTNND1 CTSZ CX3CR1 CXCR5 CYBB CYP27A1 D2HGDH DCTN6 DDIT4 DDX51 DDX6 DENND6A DENND6B DGKI DHRS3 DLGAP4 DOLPP1 DSTN DTL DUSP15 DYNLT1 E4F1 EFR3A ELMO1 ELMO2 ENTPD8 EPSTI1 ERMN ERMP1 ESM1 ESRP1 ETNK2 EXOC8 FAM110C FAM8A1 FAM91A1 FANCC FANCM FAS FBXO47 FLI1 FLVCR2 FOXI1 FRY FUNDC2 FXYD6 FZD10 GABARAPL2 GALNT6 GAS2L1 GCM1 GCNT1 GDPD1 GGA1 GJC1 GNG2 GNGT2 GNPDA1 GPAT3 GPR12 GPR162 GPR171 GPR20 GPR75 GPRIN2 GRP GSN GSS HAVCR1 HDAC1 HDLBP HIC2 HIVEP3 HK1 HMGB1 HMOX2 HNRNPD HNRNPLL HS6ST1 HSF5 ID1 IDH3A IL10RA IL18R1 IL18RAP IL2 IL3 IL33R IL4I1 IPO9 ITGA4 ITGB4 ITPKA JDP2 KCTD6 KDM4C KLF11 LAMB1 LAMB4 LCP1 LDLRAD3 LDLRAD4 LEAP2 LGMN LIPG LMNB2 LMO2 LPGAT1 LPIN2 LSAMP LY6E LYST MADD MAFG MAP3K3 MAP3K7CL MASP1 ME1 MED22 METAP1D METTL6 MITF MLLT6 MME MMP16 MOB3C MORF4L1 MSGN1 MTHFS MTO1 MUC6 MYBBP1A MYCBP2 MZB1 NAAA NAB1 NALCN NANP NBAS NCBP3 NCOA5 NCOA7 NEMP2 NFKBIZ NGEF NHLRC2 NIPAL4 NLN NLRC3 NMRAL1 NMRK2 NMUR1 NOP14 NR3C1 NRDC NSMCE1 NTSR1 NUMB NUP210 NUP88 OCM2 OMD OSTM1 P2RX1 P2RY13 PACC1 PAG1 PCGF5 PENK PFKP PGM1 PHF19 PHF6 PHKG1 PIK3CD PIK3CG PLA2G4A PLAGL2 PLCG2 PM20D1 PMPCB PNO1 POFUT1 POLK POLN POLR3A POU2AF1 PPM1F PTGER4 PTPRM PTPRN2 PXDN RAB14 RAB39A RAB8A RAD52 RALGPS1 RAPGEF1 RASGRP1 RBBP6 RCC1L RDX REG4 RGS18 RIMBP2 RMI2 RNF19B RNF208 RORC RPA3 RPL36AL RPS15A RRP12 SAMD13 SATB1 SCARB2 SDHAF4 SERGEF SERPINF1 SGK3 SGTB SH2D4A SH3BP2 SLC18A2 SLC23A1 SLC25A38 SLC29A1 SLC34A2 SLC38A3 SLC39A9 SLC9A8 SLCO1C1 SLIRP SNRPN SOCS1 SORD SPG7 SPRED1 SPRY1 SPRY4 STAMBPL1 STXBP5L SUGT1 SUSD6 SVOPL SWAP70 SYNE3 SYNJ1 SYNPO TADA1 TAF9B TAS2R7 TCF3 TDP2 TLK2 TM9SF4 TMEM245 TMEM255A TMEM53 TNFRSF13B TNFRSF8 TRAF6 TRERF1 TRIM71 TRMT13 TRPS1 TSPAN13 TSTD2 TUBB1 TUBB6 TUBD1 TXNDC12 TXNDC5 UBQLN1 UBXN7 UNC119 UTP6 WASHC2C WIPI1 XKR9 XPNPEP3 XPOT YIPF5 YWHAE ZAP70 ZBTB21 ZBTB37 ZC3H12D ZC3H13 ZCCHC14 ZDHHC17 ZNF341 ZNF367 ZNF516 ZNF704 ZNF750 ZW10
Column: mmc2.xlsx-INvsNoIN_PDMG-Annotation; mmc2.xlsx-DMGsumary-INvsNoIN_PDMG_386

Genes (2494): A4GNT AAGAB AAK1 ABAT ABCA1 ABCA12 ABCA2 ABCB1 ABCC1 ABCC5 ABCG1 ABHD17C ABHD2 ABHD6 ABI1 ABI2 ABI3 ABI3BP ABL1 ABLIM1 ABRACL ABTB3 ACAD11 ACAD9 ACAP2 ACOT13 ACP1 ACSBG2 ACSF3 ACSS1 ACTN1 ACTR2 ACTR6 ACVR1 ACVR1B ACVR2B ADAM10 ADAM22 ADAM23 ADAM33 ADAMTS17 ADAMTS2 ADAMTS3 ADAMTS6 ADAMTSL3 ADARB1 ADARB2 ADCY5 ADCY7 ADCY8 ADD3 ADGRA1 ADGRA3 ADGRD1 ADGRG6 ADGRL3 ADGRL4 ADIPOR2 ADK ADORA2A ADPRH ADSS2 AEBP1 AFF1 AFTPH AGBL1 AGBL4 AGFG1 AGMAT AGO2 AGO3 AGPAT3 AGPAT4 AGRN AHI1 AHR AHRR AIDA AK5 AKAP1 AKAP11 AKAP13 AKAP17A AKAP7 AKAP9 AKT1 AKT3 ALCAM ALDH1A2 ALDH3B2 ALDH5A1 ALG12 ALG6 ALKAL2 ALKBH1 ALKBH3 ALKBH5 ALOX5 ALPK3 AMBRA1 AMD1 AMMECR1 AMN1 AMOTL1 ANAPC1 ANGPT1 ANGPTL4 ANK3 ANKDD1B ANKH ANKHD1 ANKIB1 ANKMY1 ANKRD1 ANKRD16 ANKRD28 ANKRD44 ANKRD55 ANO10 ANO2 ANO6 ANP32E ANPEP ANTXR1 AP1S2 AP4B1 APBB1IP APCDD1 APP APPL2 AQP1 ARB2A AREL1 ARF4 ARFGAP3 ARFIP1 ARHGAP10 ARHGAP15 ARHGAP21 ARHGAP25 ARHGAP26 ARHGAP31 ARHGAP6 ARHGDIB ARHGEF12 ARHGEF28 ARHGEF6 ARHGEF9 ARID1B ARID2 ARID3A ARID3B ARID4B ARID5B ARIH1 ARL6IP1 ARMC9 ARPC2 ARRDC1 ARSG ASAP2 ASB2 ASB3 ASCC3 ASH1L ASPG ASPM ASRGL1 ASTN2 ASXL1 ATF6 ATG10 ATG2B ATG5 ATL2 ATP10A ATP10B ATP11C ATP12A ATP13A5 ATP1B1 ATP1B4 ATP2A2 ATP2B1 ATP5F1B ATP6V0D1 ATP6V1A ATP8A2 ATRIP ATRNL1 ATRX ATXN7L1 AUH AUTS2 AXIN2 AZIN1 B3GAT1 B3GLCT B3GNT2 B4GALNT3 B4GALT2 B4GALT4 BABAM2 BACE2 BAG3 BAHCC1 BAK1 BATF3 BAZ1A BBIP1 BBS4 BCAS1 BCAS3 BCL11B BCL2 BCL2A1 BCL2L1 BCL2L13 BCL9 BCL9L BCORL1 BCR BEAN1 BEND7 BFSP2 BHLHE23 BICD1 BICD2 BIN1 BIRC2 BIRC6 BIVM BLM BLTP3B BMAL1 BMAL2 BMF BMPER BMPR2 BNIP3 BORCS5 BPGM BPTF BRAF BRD8 BRF1 BRINP1 BRIP1 BROX BRS3 BRWD1 BRWD3 BSN BTAF1 BTBD10 BTF3L4 BTK BTRC C12orf75 C18orf21 C1GALT1C1 C1QTNF12 C1orf21 C4orf33 C5orf24 C9orf72 CA10 CA12 CABLES1 CACNA1C CACNA1H CACNA2D2 CACNB1 CACNG2 CACUL1 CADPS2 CALCR CAMK2A CAMK2D CAMK2G CAMKMT CAMTA1 CAPN13 CAPN2 CAPN7 CAPZA2 CAPZB CARNMT1 CARS2 CASD1 CASK CASQ2 CASTOR1 CASZ1 CBFA2T2 CBFB CBL CBX7 CC2D1B CCAR1 CCDC124 CCDC167 CCDC170 CCDC171 CCDC50 CCDC80 CCDC88A CCDC88C CCDC91 CCL19 CCND1 CCND2 CCND3 CCNDBP1 CCNE2 CCNT2 CCNY CCPG1 CCR7 CCR8 CD200 CD200R1 CD247 CD28 CD38 CD3D CD3E CD4 CD40LG CD44 CD47 CD5 CD72 CD80 CD81 CD82 CD8A CD99 CD99L2 CDC123 CDC20B CDC37L1 CDC42BPA CDC42BPB CDC45 CDC73 CDH13 CDH17 CDH20 CDIP1 CDK1 CDK11A CDK13 CDK14 CDK17 CDK19 CDK2AP1 CDK5RAP2 CDK6 CDK9 CDKAL1 CDKL2 CDKL5 CDKN2C CDYL2 CECR2 CELF2 CELSR1 CENPP CEP112 CEP85L CERK CERKL CERS1 CERS5 CFAP251 CFAP36 CFAP99 CFDP1 CFTR CGNL1 CHAF1B CHCHD2 CHCHD6 CHD7 CHD9 CHLSN CHN1 CHRDL1 CHRM1 CHST10 CHST11 CHSY1 CIB2 CIRSR CISD1 CKAP5 CLASP1 CLCN4 CLDN10 CLIC4 CLIC5 CLINT1 CLIP1 CLIP2 CLIP4 CLK3 CLMP CLPTM1L CLPX CLTB CLTC CLYBL CMIP CMSS1 CMTM4 CMTM7 CMTR1 CNMD CNNM2 CNOT2 CNOT4 CNOT6L CNOT7 CNST CNTRL COL17A1 COL19A1 COL1A2 COL26A1 COL4A1 COL6A2 COMMD1 COP1 COPA COPB1 COQ3 CORIN CORO1C CORO2B CORO7 CPA2 CPB2 CPE CPEB4 CPLX3 CPNE2 CPNE4 CPNE8 CPQ CPSF3 CPSF6 CRADD CREB1 CREB3L2 CREB5 CREBBP CRELD2 CREM CRTAP CRTC1 CRY1 CRYL1 CRYZL1 CSDE1 CSMD2 CSNK1G1 CSRP1 CST7 CSTB CSTF3 CTBP1 CTCFL CTDP1 CTDSPL CTDSPL2 CTLA4 CTNNA1 CTNNBL1 CTSC CUBN CUL2 CUL5 CUX1 CWH43 CX3CR1 CXCR5 CYB5A CYRIB CYSLTR1 CYTIP DAAM2 DAB2IP DACH2 DAGLA DAGLB DAP DAPK1 DARS1 DAZAP1 DCAF5 DCAF6 DCBLD1 DCLK1 DCLRE1A DCN DCUN1D3 DDAH1 DDC DDHD1 DDIT4 DDRGK1 DDX1 DDX10 DDX24 DENND1A DENND1B DENND2C DENND4C DENND5A DERL1 DESI2 DGKB DGKD DGKE DGKH DGKI DGKQ DGKZ DHRS7 DHRSX DIAPH2 DIAPH3 DIP2B DIS3L DIS3L2 DLG1 DLG3 DLGAP1 DLGAP2 DLGAP4 DMD DMXL2 DNAAF10 DNAH1 DNAH3 DNAH7 DNAJA1 DNAJA3 DNAJB12 DNAJB6 DNAJC1 DNAJC13 DNAJC2 DNAJC3 DNAJC7 DNAJC8 DNER DOCK1 DOCK10 DOCK11 DOCK2 DOCK3 DOCK9 DOK6 DPH5 DPP6 DPP7 DPT DPYD DPYSL2 DRAXIN DRC11 DRC3 DRC9 DRG2 DROSHA DSCAM DSCAML1 DSP DST DTD2 DTNA DUOX2 DUSP1 DUSP10 DUSP12 DUSP29 DUSP5 DUSP6 DVL3 DYNC1I1 E2F3 EAF1 EARS2 EBF1 EDA EDARADD EDEM3 EEA1 EED EEF1AKMT1 EEF2K EEIG1 EFNA2 EFNB2 EGFR EHF EHHADH EHMT1 EIF2AK2 EIF2B3 EIF2B5 EIF2S3 EIF3H EIF3J EIF4E EIF4G3 EIF4H EIF5B ELAPOR2 ELAVL1 ELAVL4 ELF1 ELK3 ELL ELMO1 ELMOD2 ELOC ELOVL6 EMB EML4 ENKD1 ENO4 ENOX1 ENTPD3 ENTPD6 EP300 EPAS1 EPB41 EPB41L1 EPB41L2 EPB42 EPC1 EPCAM EPG5 EPHA1 EPHA5 EPHB2 EPN2 EPRS1 EPSTI1 EPYC ERBIN ERC1 ERC2 ERG ERGIC1 ERGIC2 ERGIC3 ERH ERI3 ERICH1 ERLIN2 ERMP1 ERN1 ERP29 ESM1 ESRRB ESRRG ESYT2 ETFA ETS1 ETV5 ETV6 EWSR1 EXO1 EXOC2 EXOC3 EXOC5 EXOC6 EXOC6B EXOSC8 EXT1 F13A1 FAAP24 FADS2 FAF1 FAM107B FAM114A1 FAM117A FAM117B FAM13A FAM13B FAM149B1 FAM163B FAM168A FAM171B FAM20C FAM3C FAM53A FAM53B FAM81A FANCM FAR1 FAR2 FARP1 FAS FASN FAT2 FBLN1 FBLN5 FBN3 FBXL4 FBXL5 FBXO11 FBXO30 FBXO34 FBXO47 FBXW11 FBXW4 FCHSD2 FEM1C FERMT2 FERRY3 FGD3 FGD6 FGF12 FGF13 FGF18 FGF9 FGFR1 FGFR1OP2 FGFR3 FGGY FHDC1 FHIP2A FHL2 FHOD3 FILIP1 FIRRM FKBP1A FKBP3 FKBP5 FLI1 FLNB FLT3 FLT4 FMNL2 FN3K FNBP1 FNBP1L FNDC3A FNIP1 FOXK1 FOXK2 FOXN2 FOXN3 FOXO1 FOXP3 FOXS1 FRMD4A FRMD4B FRMD6 FRS2 FRY FRYL FSTL1 FSTL4 FTO FYB1 FYN GABPB1 GADL1 GAL GALNT1 GALNT10 GALNT11 GALNT14 GALNT17 GALNT2 GAREM1 GATA3 GATB GBF1 GCC2 GCH1 GCLM GCNT1 GDE1 GDI2 GDPD4 GDPD5 GFI1 GFOD1 GFRA1 GGA2 GGNBP2 GHR GIGYF2 GINM1 GIPC2 GIT2 GJA1 GLB1 GLCCI1 GLG1 GLI2 GLI3 GLIS1 GLS GLT8D2 GMNN GMPR GNA13 GNAL GNAO1 GNAQ GNAS GNB1 GNB1L GNB4 GNB5 GNE GNG4 GNL3 GNPDA1 GNPTAB GNPTG GNS GPAT3 GPATCH1 GPATCH3 GPATCH8 GPC1 GPC3 GPHN GPM6B GPR137B GPR155 GPR171 GPR26 GPR39 GPR83 GRAMD1B GRAMD4 GRB2 GREB1L GRHL1 GRHL2 GRHL3 GRIA3 GRIA4 GRID1 GRIK1 GRIK2 GRIK4 GRIN2A GRIP1 GRK4 GRK5 GRK7 GRM7 GSAP GSK3B GSN GSR GTF2B GTF2E2 GUSB GXYLT2 HAAO HACD2 HADHA HAS2 HBS1L HCK HCLS1 HCN4 HDAC4 HDAC9 HDGFL3 HEATR5B HECA HECTD1 HECW1 HECW2 HEMK1 HERC3 HERC4 HERPUD2 HES1 HES4 HESX1 HGF HHAT HHIPL2 HIBCH HIC2 HIPK1 HIPK2 HIPK3 HIVEP1 HLF HMCN1 HMGN1 HMGN3 HNRNPDL HNRNPLL HNRNPM HNRNPR HOOK1 HOXA3 HOXB4 HPCAL1 HPGDS HRH2 HS2ST1 HS3ST4 HS6ST1 HS6ST2 HSD17B12 HSF2BP HSPA8 HSPA9 HSPB1 HSPH1 HTT HYCC1 ICA1 ICE2 ICOS IDUA IFNAR1 IFNG IFNGR1 IFNGR2 IGF1R IGF2BP1 IGF2BP3 IGF2R IGFBP2 IGLL1 IKZF1 IKZF2 IKZF3 IL12RB2 IL13RA1 IL17RA IL18R1 IL19 IL1RAPL1 IL20RA IL21 IL21R IL2RB IL5 IL7R IMPG2 INKA1 INO80 INPP4A INPP5A INPP5B INPP5D INTS11 INTS7 IP6K2 IPMK IPO7 IPPK IQCB1 IQCH IQGAP1 IQGAP2 IQSEC1 IRAG2 IRF1 IRF2 IRF2BPL IRF4 IRF7 IRS2 ITFG1 ITGA8 ITGA9 ITGB1 ITGB6 ITPK1 ITPKB ITPR1 ITPR2 ITPRID2 ITSN2 JADE1 JADE3 JAK1 JAK2 JARID2 JAZF1 JCHAIN JMJD1C JMY JPH1 JPT1 JUP KALRN KANSL1 KAT6B KAZN KCNAB3 KCNG2 KCNJ3 KCNK15 KCNMA1 KCNQ5 KCNT2 KCNU1 KCTD16 KCTD5 KDELR2 KDM1A KDM1B KDM2B KDM5B KDM7A KIAA0232 KIAA1217 KIAA1328 KIAA1549 KICS2 KIDINS220 KIF11 KIF13A KIF1B KIF21A KIF23 KIF25 KIF26B KIF2A KIF9 KIFAP3 KIRREL3 KLF12 KLF3 KLHL14 KLHL15 KLHL2 KLHL20 KLHL29 KLHL3 KLHL5 KLHL9 KMO KMT2E KPNA1 KPNA2 KPNA5 KRAS KRIT1 KSR1 KTN1 KYAT3 L3MBTL3 LAMA4 LAMB1 LAMC1 LARGE1 LARP4B LARP7 LASP1 LBH LCK LCORL LCP1 LDB2 LDHB LDLRAD4 LEF1 LEMD3 LETM1 LGALS3 LGMN LGR5 LHFPL3 LHFPL5 LHFPL6 LHPP LIMCH1 LIMD1 LIMS1 LIN28B LIN52 LIN9 LINGO1 LIX1 LMBRD2 LMCD1 LMNB1 LMO2 LMTK2 LMX1B LNPEP LOXHD1 LOXL2 LPAR5 LPGAT1 LPIN1 LPP LRBA LRCH2 LRCH3 LRIG1 LRIG2 LRP12 LRP6 LRP8 LRPPRC LRRC28 LRRC7 LSM11 LSP1 LTBP1 LUC7L2 LY6E LYAR LYN LYST LZIC MACF1 MAD1L1 MADD MAF MAFK MAGI1 MAGI3 MALL MALT1 MAMDC2 MAML2 MAML3 MAMLD1 MAN1A1 MAN1B1 MAN2A1 MAN2B2 MANBA MAP2K3 MAP2K4 MAP2K5 MAP3K1 MAP3K13 MAP3K14 MAP3K3 MAP3K4 MAP3K5 MAP3K7 MAP4K4 MAP4K5 MAP6 MAPK1 MAPK14 MAPK6 MAPKAP1 MAPKAPK2 MARK1 MARK3 MARVELD2 MAST3 MAST4 MAT2B MATR3 MBNL1 MBNL3 MBOAT1 MCC MCCC1 MCF2L2 MCPH1 MCTP2 MCU MCUR1 MDFIC MDGA2 ME1 ME3 MECOM MED1 MED12L MED13 MED13L MED24 MEF2A MEF2D MEIS1 MEIS2 MEMO1 METAP1D METRNL METTL14 METTL16 METTL24 METTL2A MFF MFHAS1 MFNG MFSD6 MGAT3 MGAT4A MGMT MICAL3 MICU1 MICU2 MICU3 MIEN1 MIF MINDY3 MINDY4 MIPEP MIPOL1 MISO1 MITD1 MITF MKLN1 MKX MLLT1 MLLT10 MLLT6 MLYCD MMP24 MMRN1 MMS19 MNAT1 MND1 MNT MOB1B MOB2 MPG MPRIP MPZL1 MPZL3 MRC1 MRE11 MRPL14 MRPL3 MRPS35 MRPS6 MRPS9 MRTFA MRTFB MSI2 MSL3 MSRB3 MTA1 MTCL1 MTDH MTFR1 MTHFD2L MTHFS MTMR1 MTMR2 MTPN MTSS1 MTURN MUC6 MVB12B MX1 MXRA7 MYB MYBL2 MYBPC1 MYC MYCT1 MYH15 MYH9 MYL9 MYLIP MYLK MYLK3 MYNN MYO10 MYO1B MYO1D MYO3A MYO3B MYO5A MYO7A MYO9B MYOCD MYOM1 MYPN MZB1 NAA15 NAA25 NAAA NAALADL2 NAB1 NABP1 NACC2 NADK NAE1 NAMPT NAV3 NAXD NCAM1 NCAM2 NCBP1 NCEH1 NCF1 NCK2 NCKAP1 NCKIPSD NCOA1 NCOA3 NCOA6 NCOA7 NCOR1 NCOR2 NDFIP1 NDFIP2 NDST4 NDUFA10 NDUFV3 NEBL NECAB1 NECAB2 NEDD9 NEFL NEGR1 NEK6 NEK7 NELL1 NEURL1 NEUROD2 NF1 NF2 NFAT5 NFATC1 NFATC2 NFATC3 NFIA NFKB1 NFKBIA NFKBIE NFKBIZ NFU1 NFX1 NFXL1 NGFR NHSL1 NIBAN1 NINJ1 NIPA2 NIPSNAP2 NISCH NKIRAS1 NKX2-3 NLGN1 NLK NLN NLRC3 NOD1 NOP58 NOTCH2 NOVA1 NOX3 NOXO1 NPAS3 NPAT NPM3 NPR3 NPSR1 NPTN NR1H3 NR2C1 NR3C1 NR3C2 NR5A2 NRBP1 NRG2 NRK NRP1 NRP2 NRXN3 NSD1 NSD2 NSD3 NSF NSMAF NSMCE2 NSMF NT5C2 NT5DC1 NT5DC3 NTAQ1 NTNG1 NTNG2 NTPCR NUAK1 NUDT3 NUMA1 NUMB NUP188 NUP210 NUP214 NUP37 NUP58 NUP88 NUP93 NUTF2 OASL OAZ2 OBSCN ODAD2 OGDH OGFOD3 OLA1 OLFM1 OPTN ORAI2 OSBPL1A OSBPL3 OSBPL8 OSBPL9 OSGEPL1 OSTF1 OSTM1 OTOA OTOGL OTUD7B OTULINL OTX2 OXCT1 OXNAD1 P2RX1 P2RX5 P2RY13 P2RY14 P2RY8 PABPC1 PACSIN2 PAFAH1B1 PAG1 PAK3 PAK4 PALM2AKAP2 PAM PAN3 PANK1 PANK3 PANX1 PARD3 PARD3B PARD6G PARG PARK7 PARN PARP12 PARP8 PAX7 PAX9 PAXBP1 PBRM1 PBX1 PBX3 PCDH15 PCDH7 PCDHGC3 PCGF5 PCGF6 PCM1 PCMTD2 PCNT PCNX2 PCOLCE2 PCSK5 PDC PDCD4 PDE10A PDE1A PDE1C PDE3A PDE3B PDE4B PDE4D PDE6C PDE7B PDE8A PDHB PDIA4 PDIA5 PDK3 PDLIM1 PDLIM7 PDRG1 PDS5A PDSS2 PDXK PDZD8 PDZRN3 PEDS1 PER3 PEX1 PEX14 PFDN1 PFKFB3 PFKFB4 PFKP PGAM1 PGGT1B PGM2 PGP PGRMC2 PGS1 PHACTR2 PHACTR4 PHEX PHF10 PHF19 PHF2 PHF20 PHF21A PHIP PHKA1 PHLPP1 PI4KB PIAS1 PIAS2 PICK1 PIDD1 PIGF PIGG PIK3CD PIK3CG PIK3R1 PIK3R5 PIK3R6 PIKFYVE PIP4K2A PIP4K2B PIP4P2 PIP5K1C PITPNM2 PITPNM3 PKDCC PKHD1 PKM PKN1 PKN2 PKNOX1 PLA1A PLA2G7 PLA2R1 PLAGL1 PLAT PLCB1 PLCB2 PLCG1 PLCH1 PLCL2 PLCXD1 PLD5 PLEKHG4 PLEKHG7 PLEKHH2 PLEKHM1 PLEKHM3 PLEKHN1 PLEKHO1 PLK4 PLOD2 PLPP3 PLPPR5 PLXNA1 PLXNA2 PLXNA4 PLXNB2 PLXNB3 PLXNC1 PMEPA1 PMS2 PNPLA4 PNPLA7 PNPLA8 POC1A PODN POF1B POFUT1 POFUT4 POLA1 POLD3 POLK POLQ POLR1F POLR2L POLR3E POMC POPDC1 POU2AF1 POU2F1 PPARGC1B PPAT PPFIBP1 PPHLN1 PPIF PPIL2 PPIL4 PPIP5K1 PPM1B PPM1D PPM1L PPP1CB PPP1R12A PPP1R12B PPP1R13B PPP1R16B PPP1R17 PPP1R21 PPP2R2A PPP2R2C PPP2R2D PPP2R5A PPP2R5C PPP2R5D PPP2R5E PPP3CA PPP3CB PPP3R1 PPP4R2 PPP6R2 PRAG1 PRCC PRDM16 PRDX6 PREX1 PRICKLE2 PRIMPOL PRKAA2 PRKAB2 PRKAG2 PRKAR1B PRKAR2A PRKCA PRKCB PRKCD PRKCZ PRKD3 PRKG1 PRKN PRLR PRPF3 PRPSAP1 PRR5 PRR5L PSD PSD2 PSMA3 PSMC2 PSME4 PSMG2 PSPC1 PSPH PSTPIP1 PTBP2 PTCH1 PTCHD3 PTCHD4 PTEN PTGER4 PTGES PTGFRN PTGS2 PTH1R PTN PTP4A2 PTPN2 PTPN22 PTPRA PTPRC PTPRE PTPRF PTPRG PTPRJ PTPRK PTPRM PTPRN PTPRN2 PTPRS PTPRT PTTG1IP PUM1 PUM2 PUS10 PUSL1 PXMP4 PXN PXYLP1 QRFPR QRICH1 QTGAL QTMAN R3HDM1 RAB11FIP4 RAB12 RAB2A RAB30 RAB32 RAB35 RAB3B RAB3GAP2 RAB40B RAB40C RAB4A RAB5B RAB5C RAB7A RABEP1 RABGAP1L RABL6 RAC2 RAD17 RAD23B RAD51B RAD54B RAD54L2 RAF1 RAI1 RALGAPA1 RALGAPB RALGPS1 RALGPS2 RAMP1 RANGAP1 RAP1GDS1 RAP2A RAPGEF1 RAPGEF2 RARB RASA2 RASA3 RASAL2 RASGRF2 RASGRP1 RASSF2 RASSF6 RB1 RB1CC1 RBBP7 RBFOX1 RBFOX2 RBKS RBM20 RBM24 RBM25 RBM33 RBM38 RBM6 RBMS1 RBMS3 RBP5 RBPMS2 RC3H1 RCOR1 RCOR3 RD3 RECQL REEP3 REEP5 REL RELL1 RELN REPS1 REPS2 RERG REV3L REXO1 RFFL RFTN1 RFX4 RGL1 RGS1 RGS10 RGS17 RGS18 RGS22 RGS3 RGS6 RGS9 RHCE RHOF RICTOR RIMBP2 RIMS1 RIN2 RIN3 RIOK1 RLF RLIM RMND5A RNASEH2B RNF10 RNF11 RNF128 RNF130 RNF145 RNF149 RNF150 RNF20 RNF216 RNF217 RNF34 RNF6 RNGTT RNLS ROBO1 ROCK1 ROCK2 ROR1 RORA ROS1 RP2 RPAIN RPAP2 RPL17 RPL3L RPL4 RPL7A RPN1 RPP30 RPRD2 RPS13 RPS15A RPS24 RPS3 RPS3A RPS6KA2 RPS6KA5 RPS6KA6 RPS6KB1 RPS8 RPTOR RRAS2 RREB1 RSAD2 RSBN1 RSBN1L RSPRY1 RSRC1 RSRC2 RSU1 RTKN2 RTN1 RTN4 RUBCN RUFY3 RUNX1 RUNX2 RUNX3 RXRA RYK RYR2 SACM1L SAMD11 SAMD4A SAMD7 SAMM50 SAMSN1 SANBR SAP130 SASH1 SASS6 SAT1 SATB1 SATB2 SBF2 SBNO1 SBNO2 SCAP SCAPER SCCPDH SCG3 SCHIP1 SCNN1A SCRN3 SCUBE3 SDAD1 SDC2 SDC3 SDF4 SDHAF4 SDK1 SDR16C5 SEC14L1 SEC22A SEC24A SEC24B SEC24D SEC31A SEC61B SEC62 SEC63 SEL1L3 SELENOF SEMA3A SEMA3C SEMA3D SEMA4G SEMA5A SEMA7A SERBP1 SERGEF SERINC5 SERPINE2 SERPINF1 SERPINH1 SESN1 SET SETBP1 SETD1B SFMBT1 SFPQ SFRP1 SFT2D2 SGCD SGCZ SGK3 SGMS1 SGMS2 SGPP2 SGSM2 SGSM3 SGTB SH2B2 SH2B3 SH2D1A SH2D3C SH2D4A SH3BP2 SH3BP5 SH3GL1 SH3GLB1 SH3KBP1 SH3PXD2A SH3RF3 SHC3 SHCBP1 SHISA5 SHOC2 SIAH3 SIK3 SINHCAF SIPA1L1 SIRT1 SKAP2 SKI SKIDA1 SKIL SLA SLBP SLC10A7 SLC12A1 SLC12A4 SLC18A2 SLC1A2 SLC20A2 SLC22A4 SLC23A2 SLC24A3 SLC24A4 SLC25A13 SLC25A24 SLC25A25 SLC25A33 SLC25A36 SLC25A38 SLC26A1 SLC2A1 SLC2A13 SLC2A5 SLC31A1 SLC34A1 SLC35E1 SLC35F3 SLC36A4 SLC37A1 SLC38A1 SLC38A10 SLC38A12 SLC38A6 SLC38A9 SLC39A10 SLC39A11 SLC39A13 SLC41A3 SLC44A1 SLC44A3 SLC46A3 SLC4A11 SLC4A4 SLC4A7 SLC5A7 SLC6A11 SLC6A2 SLC6A6 SLC71A2 SLC7A2 SLC7A3 SLC7A5 SLC9A1 SLC9A4 SLC9A7 SLC9A9 SLC9D1 SLCO3A1 SLCO5A1 SLIT1 SLIT3 SLK SLX4IP SMAD3 SMARCA2 SMARCD3 SMC4 SMCHD1 SMCO4 SMG1 SMG6 SMG7 SMIM14 SMIM15 SMIM18 SMOC1 SMOX SMURF1 SMURF2 SNAP47 SNCA SNED1 SNN SNRK SNRPD1 SNTB1 SNX14 SNX24 SNX27 SNX4 SNX8 SNX9 SOBP SOCS1 SORCS2 SORCS3 SOS1 SOS2 SOX5 SP4 SPAG16 SPAG6 SPAG9 SPAST SPATA2 SPATS2L SPDL1 SPECC1 SPEN SPI1 SPIRE1 SPOCK1 SPOP SPOPL SPP2 SPPL2A SPPL3 SPRED1 SPRTN SPRY1 SPSB1 SPTBN1 SPTLC2 SPTLC3 SQLE SRCIN1 SRFBP1 SRGAP1 SRGAP3 SRPK2 SRRM1 SRSF1 SS18 SSBP2 SSBP3 SSH1 SSH2 SSU72 ST13 ST3GAL1 ST3GAL3 ST3GAL6 ST6GALNAC3 ST7 ST8SIA1 ST8SIA4 STAG1 STAMBPL1 STAP1 STARD3 STARD3NL STARD8 STAT1 STAT4 STAT5B STAU1 STAU2 STIM1 STK10 STK11 STK17B STK24 STK25 STK3 STK40 STKLD1 STMN3 STMN4 STOML1 STRN STX1A STX2 STXBP5L STXBP6 SUCLG2 SUCO SUFU SUGCT SULT4A1 SUMF1 SUN1 SUPT3H SUSD1 SUSD3 SUSD6 SUZ12 SV2B SVEP1 SVIP SWAP70 SYAP1 SYDE2 SYK SYNDIG1 SYNE2 SYNE3 SYNGR3 SYNJ1 SYNJ2 SYNRG TAB1 TAB2 TADA1 TAF15 TAF3 TAF4 TAF5L TAGAP TAOK1 TAOK3 TASP1 TAX1BP1 TBC1D1 TBC1D12 TBC1D14 TBC1D22A TBC1D4 TBC1D5 TBCD TBL1X TBL1XR1 TBXAS1 TBXT TCEANC TCF12 TCF20 TCF25 TCF3 TCF7 TCTN2 TDRD7 TEC TEF TENM1 TENM2 TENM3 TENT5B TERF1 TES TET1 TEX11 TEX14 TFPI TG TGFB2 TGFBR3 TGS1 THAP4 THOC2 THOC3 THOC7 THPO THRA THSD4 THSD7B THYN1 TIAM2 TIMD4 TIMP2 TIMP3 TINAG TINAGL1 TLK1 TLK2 TM4SF1 TM6SF1 TM7SF2 TM7SF3 TM9SF2 TMC2 TMC3 TMC5 TMCC1 TMCO1 TMEM106B TMEM108 TMEM123 TMEM131 TMEM131L TMEM154 TMEM178B TMEM231 TMEM255A TMEM255B TMEM267 TMEM87A TMPO TMPRSS6 TMTC1 TNFAIP3 TNFAIP8 TNFRSF13B TNFRSF18 TNFRSF1B TNFRSF21 TNFRSF6B TNFRSF8 TNIK TNPO1 TNRC18 TNRC6A TNRC6C TNS3 TOP1 TOP2B TOX TP63 TP73 TPD52 TPD52L2 TPH1 TPM1 TPM4 TPR TRABD2B TRAF1 TRAF2 TRAF3 TRAF6 TRAIP TRAP1 TRDMT1 TRERF1 TRIB1 TRIM24 TRIM37 TRIO TRIP12 TRIP4 TRMT11 TRMT2B TRMT61A TRPC1 TRPC4AP TRPC6 TRPC7 TRPM7 TRPS1 TSC2 TSC22D1 TSHZ2 TSNARE1 TSNAX TSPAN14 TSPAN18 TSPAN2 TSPAN5 TSPAN8 TTC1 TTC28 TTC3 TTC33 TTC38 TTC7A TTLL11 TTLL12 TTLL5 TTLL9 TUBGCP5 TUT4 TXK TXNDC11 TYRO3 UAP1L1 UBA3 UBAC2 UBASH3A UBASH3B UBE2D1 UBE2D3 UBE2E1 UBE2E2 UBE2E3 UBE2F UBE2G1 UBE2H UBE2J1 UBE2L3 UBE2N UBE2QL1 UBE2R2 UBE2V1 UBE3A UBL3 UBN2 UBP1 UBQLN1 UBR2 UBR5 UBTD2 UBXN7 UCHL3 UCK2 UGGT1 UGGT2 UHMK1 ULK1 UMAD1 UNC13B UNC45A UNC5C UNC93A UNK UPB1 UPF2 UPF3A UPRT UQCC1 URI1 USP12 USP15 USP22 USP24 USP25 USP3 USP34 USP38 USP42 USP45 USP47 USP6NL USPL1 UST UTP25 UTRN UVRAG VAC14 VAPB VASH1 VAT1L VAV2 VAV3 VCL VCP VCPIP1 VEPH1 VEZF1 VGLL4 VIPR2 VKORC1L1 VMP1 VPS13D VPS26A VPS37A VTI1A VWA8 VWF WAC WASHC1 WBP1L WDFY4 WDR1 WDR20 WDR36 WDR82 WDR90 WIF1 WIPF1 WNK1 WNK2 WNT7B WT1 WTIP WWC2 WWOX XIAP XIRP1 XPO1 XPO6 XPR1 XRCC6 XXYLT1 XYLT1 YAP1 YEATS2 YIPF5 YPEL4 YRDC YTHDF2 YTHDF3 YWHAB YWHAG YWHAH YWHAQ YY1 ZAP70 ZBTB10 ZBTB16 ZBTB2 ZBTB37 ZBTB43 ZBTB46 ZBTB49 ZBTB7A ZC3H12D ZC3H13 ZC3H7A ZC3HAV1 ZCCHC24 ZCCHC7 ZDHHC17 ZDHHC18 ZDHHC3 ZDHHC7 ZDHHC8 ZEB1 ZEB2 ZFAND4 ZFC3H1 ZFHX3 ZFHX4 ZFP64 ZFPM2 ZFYVE1 ZMIZ1 ZMPSTE24 ZMYND11 ZMYND19 ZMYND8 ZNF207 ZNF292 ZNF362 ZNF365 ZNF385D ZNF395 ZNF423 ZNF438 ZNF462 ZNF521 ZNF592 ZNF608 ZNF609 ZNF618 ZNF687 ZNF704 ZNFX1 ZNRF2 ZSWIM8
Column: mmc2.xlsx-INvsNoIN_BDMG-Annotation; mmc2.xlsx-DMGsumary-INvsNoIN_BDMG_2524

Genes (220): ACSF2 ACSL4 ADCY7 ADNP ADRM1 AIMP2 AP5M1 APOD APOH ARMC6 ATP10A ATP1A1 ATP6V1G3 AVPI1 B3GNT4 BACH2 BBS4 BNIP2 BSPRY C12orf43 CAPN11 CASS4 CCDC6 CCDC93 CCR5 CCT2 CD200 CD4 CD40 CD40LG CD5 CD74 CDC27 CDC7 CDK15 CFLAR CHADL CHM CHST2 CLOCK CLPTM1L CLSTN3 COG3 COPS4 CTLA4 D2HGDH DDIT4 DDR2 DDX51 DENND5A DENND6B DNM3 DSTN DTL DUSP15 DYNLT1 EHMT1 ELMO1 ELMO2 ERMN ERMP1 ESM1 F8 FAM8A1 FANCM FAS FBXL20 FLVCR2 FOXI1 FXYD6 FZD10 GAS2L1 GDI2 GNLY GNPDA1 GPR171 GPR65 GPR75 GPRIN2 GRP HDLBP HIC2 HIVEP3 HMGB1 HNRNPLL HOPX HS6ST1 HSPB1 HTR2B ID1 IDH3A IER5 IKZF1 IL17A IL18R1 IL2 IL2RB IL3 IL4I1 IRF9 ITGA4 ITGB1 KANK3 KCNK15 KCTD5 KDM4C KDM7A KIF5B KLF11 KRT14 KSR1 LAMB1 LDLRAD3 LDLRAD4 LGMN LPGAT1 LPIN2 LRP12 LRRC59 LSM11 LTB4R2 MADD MDK MESP1 MFNG MOB1B MRPS18C MTHFD1L MVB12B MYB NCOA5 NEURL2 NFYC NHLRC2 NIPAL4 NLN NMRAL1 NQO1 NRBP1 NRDC NSMCE1 NUMB NUP210 NYX ODF2 OLIG2 P2RX1 PACC1 PCMTD1 PHF6 PHYHD1 PLA2G12B PLAGL2 PM20D1 POFUT1 POU2AF1 PTGER4 RAB7B RAB8A RAD52 RAI1 RAPGEF1 RCC1L RNF168 RNF185 RPL36AL RPS15A RRM1 RRP12 SGK3 SGTB SH3BP2 SIAH2 SLC18A2 SLC25A38 SLC29A1 SLC4A8 SLC7A3 SLCO1C1 SNRPN SNX11 SPRED1 SPRY1 SPRY4 SRSF5 SSPN STAT5B STK25 SUGT1 SUSD6 TCF20 TCF3 TDP2 TDRD15 TLK2 TNFRSF13C TNFRSF21 TRERF1 TRMT13 TRPS1 TSTD2 TUBD1 TXNDC5 UBQLN1 UNC13D VSIG1 VWA3B WDR31 WIPI1 WNT8A XKR9 XPO5 YTHDF2 ZAP70 ZBTB37 ZC3H12D ZCCHC10 ZCCHC14 ZNF750 ZW10
Column: mmc2.xlsx-INvsSUR_PDMG-Annotation; mmc2.xlsx-DMGsumary-INvsSUR_PDMG_225

Genes (1349): AAGAB ABCA1 ABCA4 ABCB1 ABCC5 ABCG1 ABHD17A ABHD17C ABHD6 ABI1 ABI2 ABI3 ABLIM2 ACAD11 ACAP2 ACOT13 ACSBG2 ACTN1 ACTR2 ACTR6 ACVR1 ADA ADAM23 ADAM33 ADAMTS14 ADAMTS17 ADAMTS3 ADARB1 ADCY5 ADCY7 ADCY8 ADCY9 ADD3 ADK ADPRH AEBP1 AFF1 AFF2 AFF4 AFTPH AGBL1 AGFG1 AGO1 AGO3 AGPAT3 AGPAT4 AGPAT5 AHI1 AHRR AKAP13 AKT3 ALDH3B2 ALG6 ALKAL2 ALKBH3 ALS2CL AMD1 AMMECR1 AMOTL1 ANAPC1 ANK2 ANKFN1 ANKHD1 ANKRD1 ANKRD16 ANKRD28 ANKRD44 ANKRD55 ANKS1B ANP32E ANPEP AP1S2 AP4B1 APP APPBP2 ARB2A ARF4 ARFGAP3 ARFIP1 ARHGAP15 ARHGAP26 ARHGAP31 ARHGEF12 ARHGEF6 ARID1B ARID2 ARID3A ARID4B ARID5B ARIH1 ARL6IP1 ARMH3 ARNT2 ARRDC1 ASMTL ASPG ASPM ASRGL1 ASXL2 ATF6 ATF7IP ATG5 ATL2 ATMIN ATP10A ATP12A ATP1B1 ATP2A2 ATP6V1A ATRX ATXN7L1 AURKA AUTS2 AXIN2 B4GALT1 B4GALT4 BABAM2 BAHCC1 BANP BATF3 BBS4 BCAR1 BCAS3 BCL11B BCL2 BCL2A1 BCL6 BEAN1 BIN2 BIRC6 BIVM BLM BLTP3B BMPR2 BNC2 BNIP3 BORCS5 BRAF BRD7 BRF2 BROX BRS3 BRSK2 BRWD1 BRWD3 BTAF1 BTBD10 BTK BTRC C12orf75 C1orf21 CA10 CACNG2 CACTIN CAMTA1 CAPN13 CAPN2 CAPN7 CARD11 CARMIL2 CARNMT1 CASD1 CASK CASKIN2 CASZ1 CBFA2T2 CBFB CBL CBX1 CCDC171 CCDC6 CCDC80 CCDC88A CCND2 CCNE2 CCNT2 CCPG1 CCR7 CCR8 CD200 CD200R1 CD247 CD28 CD3D CD3E CD4 CD44 CD47 CD5 CD82 CD8A CDC123 CDC42BPB CDC73 CDK11A CDK13 CDK14 CDK19 CDK5RAP2 CDK6 CDKAL1 CDYL2 CELF2 CENPW CERK CERKL CERS1 CERS5 CGNL1 CHADL CHAF1B CHCHD3 CHD7 CHLSN CHRNB4 CHST10 CHST11 CHST2 CHSY1 CIB2 CIRSR CISD1 CKAP5 CLINT1 CLIP1 CLIP4 CLOCK CLPTM1L CLTC CMIP CMPK1 CMSS1 CMTM7 CNOT2 CNOT6L CNTFR CNTRL COG4 COL5A1 COMMD1 COP1 COPB1 CORIN CORO2B CORO7 COX4I2 CPD CPEB4 CPNE1 CPNE2 CPS1 CPSF3 CPSF6 CPXM2 CRADD CREB1 CREB3L2 CRELD2 CRTAP CRTC1 CRY1 CRYZL1 CSNK1D CSNK1G1 CSNK2A1 CSRP1 CSTB CSTF3 CTBP1 CTIF CTLA4 CTNNBL1 CTNND2 CTSA CUL2 CUX1 CYB5R3 CYFIP2 CYSLTR1 CYTIP CYYR1 DAGLA DAP DBH DBNDD1 DCLRE1A DDC DDRGK1 DDX10 DENND11 DENND1B DENND2A DENND4A DENND5A DES DGKD DGKH DGKI DGKQ DGKZ DHRS11 DHRSX DHX30 DIAPH3 DIP2B DIP2C DIS3L DLG1 DLGAP1 DLL4 DNAH3 DNAJA3 DNAJA4 DNAJB6 DNAJC18 DNAJC3 DNAJC7 DNAJC8 DNAL4 DNPEP DOCK11 DOK3 DOK5 DPF3 DPP7 DPYD DPYSL2 DRC9 DUSP10 DUSP12 DUSP28 DUSP29 DUSP5 DYNC1I1 DYNC1LI1 DYNLRB2 DYSF E2F3 EBF1 EDA EEA1 EFNB2 EFR3B EGLN1 EHF EHHADH EHMT1 EIF3H ELAPOR1 ELF1 ELL ELMO1 ELOC ELOVL6 EML4 ENTPD2 ENTPD3 ENTPD6 EPB41 EPC1 EPHA5 EPN2 ERBIN ERC1 ERG ERGIC1 ERGIC3 ERN1 ESM1 ETFA ETS1 ETV6 EVL EWSR1 EXO1 EXOC2 EXOC3 EXOC3L1 EXOC5 EXOC6 EXT1 FAAP24 FABP6 FADS2 FAF1 FAM117B FAM135B FAM13B FAM149B1 FAM168A FAM171B FAM3C FAM53B FANCM FAR1 FAS FASN FBXL5 FBXO11 FBXO15 FCHSD2 FCSK FER1L6 FGD3 FGF12 FGFR1OP2 FGGY FHL1 FKBP15 FKBP1A FKBP3 FLNB FLT4 FLVCR2 FMNL2 FNBP1L FNIP1 FOXK2 FOXN2 FOXN3 FOXP3 FOXS1 FRMD4A FRMD4B FRS2 FRYL FTO GALNT1 GALNT11 GALNT14 GALNT2 GAREM1 GATA3 GCC2 GCH1 GDE1 GDI2 GDPD5 GFI1 GFOD1 GGNBP2 GIT2 GLCCI1 GLS GLT8D2 GNA13 GNAL GNAQ GNAS GNB4 GNE GNL3 GNPTG GPAT3 GPATCH1 GPATCH8 GPC3 GPHN GPR146 GPR171 GPR39 GRAMD1B GRB2 GREB1L GRHL3 GRID1 GRIK3 GRK4 GRK7 GRM7 GSK3B GTF2B GTF2E2 GTPBP1 GUCY1A2 HACD3 HBS1L HCN2 HDAC4 HDAC9 HDGFL2 HECTD1 HECW2 HEMK1 HGSNAT HIC1 HIC2 HIPK2 HIVEP1 HLF HMCES HNRNPM HNRNPR HOOK1 HPCAL1 HS6ST1 HS6ST2 HSD17B12 HSPB1 HSPH1 HTR4 HTRA1 HTT HYCC1 ICE2 ICOS IDS IDUA IFNAR1 IFT81 IGF1R IGF2R IGFBP2 IGSF6 IKZF1 IKZF2 IKZF3 IL13RA1 IL17RA IL18R1 IL19 IL20RA IL2RB ILDR2 IMPA1 INO80 INPP4A INTS7 INTS9 IPMK IPPK IQGAP2 IQSEC1 IRF5 IRS2 ITFG1 ITGA1 ITGA9 ITGB1 ITM2B ITPKB ITPR1 ITPR2 ITPRID2 IWS1 JADE2 JAK1 JARID2 JAZF1 JMJD1C JPT1 KANSL1 KAT6B KAZN KCNK15 KCNMB1 KCNQ3 KCNQ5 KCTD16 KDELR2 KDELR3 KDM5B KIAA1217 KIAA1549 KICS2 KIDINS220 KIF13A KIF23 KIFAP3 KIRREL3 KLF12 KLHL14 KLHL2 KLHL20 KLHL6 KLHL9 KMT2E KPNA1 KRIT1 KRT14 KTN1 L3MBTL3 LAMB2 LAMC1 LARP7 LASP1 LCK LCORL LCP1 LDLRAD3 LDLRAD4 LEF1 LEMD2 LEMD3 LGALS3 LGMN LIMD1 LIMS1 LIN52 LIX1 LPAR5 LPGAT1 LPIN1 LPP LRCH3 LRP12 LRP8 LRRC7 LRRK2 LTBP1 LUZP1 MACF1 MAD1L1 MADD MAF MAGI1 MAGI3 MALT1 MAML2 MAML3 MAN1A1 MANBA MAP3K13 MAP3K4 MAP3K7 MAP4K5 MAPK6 MAPKAP1 MAPKAPK2 MAPT MARK3 MARVELD1 MASP1 MAST4 MAT2B MATR3 MBNL1 MBNL3 MBOAT1 MCCC1 MCOLN2 MCTP2 MCU MCUB MED12L MED13L MED24 MED6 MEF2A MEF2D MEIS2 MEMO1 METRNL METTL14 METTL24 METTL9 MFNG MFSD12 MFSD6 MGAT3 MGAT4A MGAT4B MGAT5B MGMT MICU2 MIEN1 MIF MINDY4 MIPEP MKLN1 MLLT1 MNAT1 MNT MOB1B MOB2 MOK MPZL1 MPZL3 MRC1 MRPL14 MRPL45 MRPS6 MRPS9 MRTFA MSI2 MSRB3 MTA1 MTDH MTFR1 MTHFS MTMR1 MTMR2 MTMR4 MVB12B MYB MYC MYH15 MYH9 MYLIP MYLK MYLK3 MYO1B MYO5A MYOCD NAMPT NARF NBAS NBL1 NCALD NCBP1 NCBP2 NCF1 NCK2 NCKAP1 NCKIPSD NCOA1 NCOA3 NCOA6 NCOR1 NCOR2 NDC80 NDFIP1 NEO1 NEURL1 NF2 NFAT5 NFATC1 NFATC2 NFIA NFKB1 NFKBIE NFKBIZ NHSL1 NLK NLN NMBR NOD1 NOP58 NOTCH1 NOTCH2 NPAT NPLOC4 NPTN NQO1 NR2F2 NR4A2 NRP2 NRXN3 NSD2 NSMAF NSMCE2 NT5C2 NTN3 NUAK1 NUMA1 NUP155 NUP188 NUP88 NUP93 NUTF2 OASL OAZ2 OGFOD3 OLA1 OPCML ORAI2 ORC3 OSBPL11 OSBPL1A OSBPL3 OSBPL8 OSBPL9 OTUD7B P2RX1 P2RX5 P2RY8 P4HA2 P4HTM PACC1 PACSIN2 PAK3 PALD1 PANX1 PAPSS1 PARD3 PARG PARN PAX7 PBRM1 PBX1 PBX3 PCDHGC3 PCGF6 PCM1 PCMTD2 PCNT PCNX2 PCOLCE2 PDE3A PDE4D PDE7B PDE8A PDIA5 PDK3 PDLIM7 PDPK1 PDRG1 PDS5A PDSS2 PDXK PDZD8 PER3 PEX14 PFKFB3 PFKFB4 PFKP PGAM1 PGM2 PHACTR2 PHF10 PHF2 PHF21A PHKA1 PHLPP1 PHYHD1 PIAS1 PIAS2 PIDD1 PIGG PIK3CD PIK3CG PIK3R1 PIK3R5 PIP4K2A PITPNB PITPNM1 PITPNM2 PITPNM3 PKIG PKN2 PKNOX1 PLA2R1 PLAGL1 PLCG1 PLCH1 PLEKHM3 PLK4 PLXNA4 PLXNB2 PLXNB3 PLXNC1 PMEPA1 PMS2 PNPLA7 POC1A POLH POLK POU2AF1 POU2F1 PPAT PPFIBP1 PPHLN1 PPIL2 PPIL4 PPM1B PPM1D PPM1G PPM1L PPP1CB PPP1R12A PPP1R12B PPP1R13B PPP1R16B PPP2R2A PPP2R5E PPP3CA PPP3R1 PPP4R2 PPP4R3A PPP6R2 PPP6R3 PRCC PREX1 PRKAA2 PRKAG2 PRKAR2A PRKCA PRKCD PRKN PRLR PRPSAP1 PRR16 PRR5 PRR5L PSD PSKH2 PSMA3 PSMD1 PSPC1 PSTPIP1 PTBP2 PTCH1 PTCHD3 PTEN PTGER3 PTGER4 PTGS2 PTP4A2 PTPN2 PTPRC PTPRF PTPRG PTPRO PTPRS PTPRT PUM1 PUM2 PUS10 PWP1 QKI QRICH1 QTGAL QTMAN RAB11FIP4 RAB27A RAB2A RAB3B RAB4A RABGAP1L RAC1 RAD17 RAD21L1 RAD51B RAD54B RALBP1 RALGAPB RANGAP1 RAP1GDS1 RAP2A RAPGEF2 RASA3 RB1 RBM25 RBM38 RBM6 RBMS1 RBMS3 RBP5 RBSN RCOR1 RCOR3 REEP3 REEP5 RELCH RELL1 RELN REPS1 REV1 REV3L REXO1 RFFL RFTN1 RGL1 RGMA RGS18 RGS22 RGS9 RIN3 RLIM RMND5A RNF11 RNF130 RNF145 RNF149 RNF150 RNF166 RNF20 RNF216 RNF217 RNF220 RNF6 RNGTT RNLS ROCK1 ROCK2 RORA RP2 RPH3A RPP30 RPS13 RPS3A RPS6KA5 RPS6KA6 RPS6KB1 RPTOR RRAS2 RREB1 RSBN1 RSBN1L RSF1 RSPRY1 RSRC2 RSU1 RTKN2 RUFY3 RUNX1 RUNX2 RUNX3 RXRA SAMD4A SAMM50 SAMSN1 SAP130 SAP30L SAR1B SASH1 SASS6 SATB1 SATB2 SBNO1 SCAPER SCG3 SCRN3 SDC2 SDC4 SDK1 SEC24B SEC61B SEC63 SELENOF SEMA7A SERBP1 SERINC5 SESN1 SETBP1 SETD1B SFMBT1 SFT2D2 SGMS1 SGMS2 SGPP2 SGSM1 SGTB SH2B2 SH2D1A SH2D4A SH2D5 SH3GL1 SH3KBP1 SH3PXD2A SHOC2 SIK3 SIL1 SINHCAF SKAP2 SKI SKIL SLA SLC10A7 SLC16A10 SLC17A9 SLC18A2 SLC1A2 SLC20A2 SLC24A3 SLC24A4 SLC25A30 SLC25A33 SLC26A1 SLC2A13 SLC2A9 SLC37A1 SLC38A1 SLC39A10 SLC39A13 SLC41A1 SLC44A3 SLC46A3 SLC4A7 SLC6A6 SLC71A2 SLC7A10 SLC9A4 SLC9A9 SLCO3A1 SLIT3 SLK SMAD3 SMARCA2 SMC4 SMCHD1 SMCO4 SMG1 SMG6 SMG7 SMIM14 SMIM18 SMURF2 SNED1 SNRK SNTB1 SNTB2 SNX14 SNX24 SNX4 SNX8 SORCS2 SOS2 SP3 SPDL1 SPECC1L SPIRE1 SPPL2A SPRY1 SPTLC2 SRGAP1 SRPK2 SRSF1 SSBP2 SSBP3 SSPN SSU72 ST3GAL4 ST3GAL5 ST6GALNAC3 ST7 ST8SIA1 ST8SIA4 STAG1 STAT1 STAT4 STAT5B STAU1 STK10 STK11 STK17B STK25 STK26 STK3 STOML1 STRN3 STX1A STX8 STXBP5L SUCLG2 SUCO SUGP2 SULF2 SULT4A1 SUMO2 SUN1 SUSD3 SUSD6 SUZ12 SVEP1 SVIP SWAP70 SYNGR3 SYT1 SYT7 TAB1 TADA1 TAF3 TAF4 TAOK3 TASP1 TBC1D14 TBC1D16 TBC1D22A TBCD TBCK TBL1X TBL1XR1 TBXA2R TBXT TCEANC TCF12 TCF20 TCF25 TCF3 TCF7 TEK TENT5C TEX11 TEX14 TG TGFBR2 TGFBR3 TGS1 THADA THAP4 THRA TIPARP TLK1 TLK2 TLNRD1 TM4SF1 TM6SF1 TMC2 TMC5 TMEM108 TMEM123 TMEM131 TMEM131L TMEM178B TMEM255A TMEM263 TMEM39A TMEM87A TMPRSS6 TNFAIP3 TNFAIP8 TNFRSF13C TNFRSF21 TNFRSF8 TNFSF8 TNIK TNRC6A TNRC6C TOP1 TOX TP63 TP73 TPH1 TPM4 TRAF1 TRAF6 TRDMT1 TRERF1 TRIB2 TRIM13 TRIM37 TRIO TRMT61A TRPC4AP TSHZ1 TSPAN14 TSPAN18 TTC1 TTC28 TTC3 TTC33 TTC38 TTC7A TTL TTLL11 TTLL12 TTLL5 TTLL9 TXLNB TXNDC11 UAP1L1 UBA3 UBAC2 UBASH3A UBASH3B UBE2E1 UBE2G1 UBE2L3 UBE3A UBE3C UBL3 UBP1 UBR2 UBR5 UBTD2 UCHL3 UMAD1 UNC13B UNK UPB1 UPF3A UPRT UQCC1 URI1 UROC1 USP20 USP22 USP24 USP25 USP42 UTP25 UTRN UVRAG VAPB VAV3 VCL VGLL4 VKORC1L1 VMP1 VOPP1 VPS13D VPS26A VPS37A VPS37B VPS37C VSIG1 VWA8 WASHC1 WBP1L WDR36 WNK1 WT1 WTIP XIAP XPO1 XPO4 XPO5 XPO7 XYLT1 YAP1 YTHDF3 YWHAH YWHAQ YY1 ZAP70 ZBTB10 ZBTB16 ZBTB37 ZBTB43 ZBTB46 ZBTB49 ZBTB7A ZC3H12D ZC3H3 ZC3HAV1 ZCCHC14 ZCCHC7 ZDHHC14 ZDHHC18 ZDHHC8 ZEB1 ZEB2 ZFAND4 ZFC3H1 ZFHX3 ZFP64 ZMIZ1 ZMYND11 ZMYND19 ZNF292 ZNF365 ZNF423 ZNF462 ZNF592 ZNF609 ZNF618 ZNF704 ZNF711
Column: mmc2.xlsx-INvsSUR_BDMG-Annotation; mmc2.xlsx-DMGsumary-INvsSUR_BDMG_1363

Paper: PMC10140160 (part 1 of 2)
